Paper: PMC5707081
Gene lists read by software from the paper's tables and supplementary files (Rummagene). Names were converted to human gene symbols, whatever the organism studied; row order is not kept.

Column: oncotarget-08-96062.nxml--Gene_name
Caption: were retro-transcribed using iScript (Bio-Rad, USA) and amplified with specific primers listed in Table **4**  Primers of study genes and of 18S normalizer gene used in RT-PCRABCB1ABCC1ABCC2ABCC3ABCG2ATOX1ATP1A1ATP1A2ATP1A3ATP7AATP7BCLTACLTBCLTCCLTDPIK3CASLC22A1SLC22A2SLC22A3SLC31A1SLC31A2SLC47A1SLCO1B1SLCO1B318S
Genes (13): SLCO1B1, ABCB1, SLC22A1, ABCC2, SLC47A1, ABCG2, PIK3CA, CLTB, SLC31A2, ATP1A3, ABCC3, CLTCL1, SLC22A3

Column: oncotarget-08-96062.nxml--Genes
Genes (24): CLTB, ABCB1, ATP1A1, SLC31A2, ATP7A, SLCO1B3, CLTCL1, CLTA, ABCC1, PIK3CA, SLC22A1, ATP7B, SLCO1B1, ABCC3, SLC22A2, ABCG2, ATOX1, ATP1A3, ATP1A2, CLTC, ABCC2, SLC47A1, SLC22A3, SLC31A1
